Paper: PMC3060339 (part 2 of 2)
Gene lists read by software from the paper's tables and supplementary files (Rummagene). Names were converted to human gene symbols, whatever the organism studied; row order is not kept.

Column: emmm0003-0089-SD1.pdf-29-ENSG00000140416
Caption: or HSC while the majority of hotspots were specific for the two target cells (**Fig S1**)
Genes (22): AKAP13 C16orf54 CCDC42 CMIP COG4 GAS7 GDE1 IL32 IRF8 KSR1 MFSD6L MMP25 PLCG2 PPCDC PRMT2IP SPN TPM1 XYLT1 ZFHX3 ZFPM1 ZNF785 ZNRF1

Column: emmm0003-0089-SD1.pdf-29-Unnamed_0
Caption: or HSC while the majority of hotspots were specific for the two target cells (**Fig S1**)
Genes (16): AKAP13 C16orf54 CCDC42 GAS7 GDE1 IRF8 KSR1 MMP25 PLCG2 PPCDC PRMT2IP SPN XYLT1 ZFPM1 ZNF688 ZNRF1

Column: emmm0003-0089-SD1.pdf-30-ENSG00000204733
Caption: or HSC while the majority of hotspots were specific for the two target cells (**Fig S1**)
Genes (15): ADGRE5 BCL2 CCDC57 DLGAP1 IRGC KCNN4 LAIR1 MBP MSI2 RFX2 RPTOR TGIF1 TIMP2 TMEM106A USP36

Column: emmm0003-0089-SD1.pdf-30-Unnamed_0
Caption: or HSC while the majority of hotspots were specific for the two target cells (**Fig S1**)
Genes (10): BCL2 CCDC57 IRGC KCNN4 LAIR1 MBP RFX2 TGIF1 TIMP2 USP36

Column: emmm0003-0089-SD1.pdf-31-ENSG00000167613
Caption: or HSC while the majority of hotspots were specific for the two target cells (**Fig S1**)
Genes (12): BCL2L13 BID CIMIP4 ERG GRAMD4 NCF4 PPM1F RNF24 SERHL2 SMOX XBP1 ZNF217

Column: emmm0003-0089-SD1.pdf-31-LAIR1
Caption: or HSC while the majority of hotspots were specific for the two target cells (**Fig S1**)
Genes (5): BID ERG RNF24 SERHL2 ZNF217

Column: emmm0003-0089-SD1.pdf-32-Ensembl_Gene
Caption: or HSC while the majority of hotspots were specific for the two target cells (**Fig S1**)
Genes (22): CTSS GALE GATAD2B HDAC1 HORMAD1 IQGAP3 IRF2BP2 LCK LYPLA2 MACF1 MCL1 NCMAP NDUFS2 NECTIN4 PADI3 PADI4 PCSK9 PDE4DIP RCAN3 SAMD13 SLC44A3 TOMM20

Column: emmm0003-0089-SD1.pdf-32-Gene_Name
Caption: or HSC while the majority of hotspots were specific for the two target cells (**Fig S1**)
Genes (14): CTSS GATAD2B HORMAD1 IQGAP3 IRF2BP2 LCK LYPLA2 NCMAP NECTIN4 PADI3 PADI4 SAMD13 SLC44A3 TOMM20

Column: emmm0003-0089-SD1.pdf-33-ENSG00000168264
Caption: or HSC while the majority of hotspots were specific for the two target cells (**Fig S1**)
Genes (16): CDC42EP3 CHRM3 DPY30 HAAO ID2 IL1B IL37 IRF2BP2 KLF7 NCOA1 NT5DC4 OSBPL6 POLR1A PRKRA SLC1A4 TEX44

Column: emmm0003-0089-SD1.pdf-33-IRF2BP2
Caption: or HSC while the majority of hotspots were specific for the two target cells (**Fig S1**)
Genes (8): CDC42EP3 CHRM3 ID2 IL1B IL37 IRF2BP2 POLR1A TEX44

Column: emmm0003-0089-SD1.pdf-34-ENSG00000163602
Caption: or HSC while the majority of hotspots were specific for the two target cells (**Fig S1**)
Genes (14): ADGRL3 AHRR ATP2C1 CNOT6L ERAP2 LHFPL2 MECOM MGLL RYBP SH3BP2 SPRY1 TRMT10C UBE2D3 XXYLT1

Column: emmm0003-0089-SD1.pdf-34-Unnamed_0
Caption: or HSC while the majority of hotspots were specific for the two target cells (**Fig S1**)
Genes (5): ATP2C1 MECOM MGLL SH3BP2 SPRY1

Column: emmm0003-0089-SD1.pdf-35-ENSG00000113441
Caption: or HSC while the majority of hotspots were specific for the two target cells (**Fig S1**)
Genes (27): AIG1 AUH BTN3A3 CARMIL1 CD74 CHLSN CHRAC1 DCTN4 DUSP1 ELMO1 ERGIC1 FKBP14 GLIS3 GSN HMGN4 IFNE MAFK MLLT3 PAQR8 PIM1 PSPH PTK2 RFX3 SCRN1 SLA TG TMEM217

Column: emmm0003-0089-SD1.pdf-35-LNPEP
Caption: or HSC while the majority of hotspots were specific for the two target cells (**Fig S1**)
Genes (16): AIG1 CARMIL1 CHRAC1 DCTN4 FKBP14 GLIS3 HMGN4 IFNE MAFK MLLT3 PAQR8 PTK2 RFX3 SCRN1 TG TMEM217

Column: emmm0003-0089-SD1.pdf-36-ENSG00000136848
Caption: or HSC while the majority of hotspots were specific for the two target cells (**Fig S1**)
Genes (21): ACBD5 AK1 ARMC3 ASB13 C10orf95 CDH23 COMMD3 CUEDC2 DAB2IP EXOC6 KLF6 LMX1B MVB12B PRKG1 PTCHD3 RBM17 SPACA9 TOR4A TUBGCP2 VSIR ZMIZ1

Column: emmm0003-0089-SD1.pdf-36-DAB2IP
Caption: or HSC while the majority of hotspots were specific for the two target cells (**Fig S1**)
Genes (13): ACBD5 AK1 ARMC3 C10orf95 CDH23 DAB2IP KLF6 LMX1B MVB12B PTCHD3 TOR4A VSIR ZMIZ1

Column: emmm0003-0089-SD1.pdf-37-ENSG00000130640
Caption: or HSC while the majority of hotspots were specific for the two target cells (**Fig S1**)
Genes (17): APIP CACNA1C CCDC77 CCND2 CRTAM CTR9 IRAG1 JAML JHY LMO2 LTBR NDUFV1 PARP11 SLC2A3 TNFRSF1A TRIM22 TRIM5

Column: emmm0003-0089-SD1.pdf-37-Unnamed_0
Caption: or HSC while the majority of hotspots were specific for the two target cells (**Fig S1**)
Genes (8): CACNA1C CCDC77 CCND2 CRTAM CTR9 JHY LMO2 TRIM22

Column: emmm0003-0089-SD1.pdf-38-ENSG00000059804
Caption: or HSC while the majority of hotspots were specific for the two target cells (**Fig S1**)
Genes (25): ANAPC7 ATP5F1B BAZ2A CCDC9B CMKLR1 DGKA DIO3 ELK3 FRY GTSF1 HAUS4 HEATR5A IRF2BPL KDM2B LMNTD1 LRRC74A MAX MMP14 MORN3 NFE2 PYM1 RAD9B RSL24D1 TCTN1 UBC

Column: emmm0003-0089-SD1.pdf-38-Unnamed_0
Caption: or HSC while the majority of hotspots were specific for the two target cells (**Fig S1**)
Genes (16): ANAPC7 BAZ2A CCDC9B DIO3 ELK3 FRY GTSF1 HEATR5A IRF2BPL KDM2B LRRC74A MMP14 MORN3 NFE2 PYM1 RAD9B

Column: emmm0003-0089-SD1.pdf-39-ENSG00000137876
Caption: or HSC while the majority of hotspots were specific for the two target cells (**Fig S1**)
Genes (24): ACSF3 BCL7C CHSY1 CIITA CTF1 DHRS13 DNAJA3 MCTP2 MPG MPI MSL1 NR1D1 PHF12 PPCDC PRMT2IP PSMB6 RSL24D1 SMG6 SNX29 SPIRE2 STOML1 TNFSF13 TUBG2 UACA

Column: emmm0003-0089-SD1.pdf-39-Unnamed_0
Caption: or HSC while the majority of hotspots were specific for the two target cells (**Fig S1**)
Genes (16): ACSF3 BCL7C CHSY1 CTF1 DHRS13 DNAJA3 MPI MSL1 NR1D1 PHF12 PPCDC PRMT2IP SMG6 SPIRE2 TNFSF13 UACA

Column: emmm0003-0089-SD1.pdf-40-ENSG00000011052
Caption: or HSC while the majority of hotspots were specific for the two target cells (**Fig S1**)
Genes (24): ACTG1 BCL2 DLGAP1 GNA15 HELZ ICAM2 IZUMO4 KDSR LPIN2 MOB3A MRPL58 MYO1F MYOM1 NDUFV2 NME1-NME2 PSMD12 RMC1 SIGLEC15 TLE5 VAV1 VMP1 WBP2 YPEL2 ZNF414

Column: emmm0003-0089-SD1.pdf-40-Unnamed_0
Caption: or HSC while the majority of hotspots were specific for the two target cells (**Fig S1**)
Genes (10): BCL2 GNA15 HELZ LPIN2 MRPL58 MYO1F MYOM1 VAV1 WBP2 YPEL2

Column: emmm0003-0089-SD1.pdf-41-ENSG00000213339
Caption: or HSC while the majority of hotspots were specific for the two target cells (**Fig S1**)
Genes (22): ABCG1 ADA ARRDC2 ATRN BCAS1 BCL3 DYRK1A ETS2 FAM32A GET1 IER2 ILF3 KCNN1 NANOS3 OXT PRKD2 PTGIR RFX1 SLC1A5 UBOX5 ZNF217 ZSWIM4

Column: emmm0003-0089-SD1.pdf-41-Unnamed_0
Caption: or HSC while the majority of hotspots were specific for the two target cells (**Fig S1**)
Genes (15): ABCG1 ARRDC2 ATRN BCL3 ILF3 KCNN1 NANOS3 OXT PRKD2 PTGIR RFX1 SLC1A5 UBOX5 ZNF217 ZSWIM4

Column: emmm0003-0089-SD1.pdf-42-ENSG00000177398
Caption: or HSC while the majority of hotspots were specific for the two target cells (**Fig S1**)
Genes (14): CBX6 EFHC2 FUNDC1 MCM5 PLA2G6 PRMT2 RRAGB S100B SUN2 SYN3 SYNGR1 TAFA5 TNRC6B UMODL1

Column: emmm0003-0089-SD1.pdf-42-UMODL1
Caption: or HSC while the majority of hotspots were specific for the two target cells (**Fig S1**)
Genes (11): CBX6 EFHC2 FUNDC1 MCM5 PLA2G6 PRMT2 RRAGB SYN3 SYNGR1 TNRC6B UMODL1

Column: emmm0003-0089-SD1.pdf-43-Ensembl_Gene
Caption: or HSC while the majority of hotspots were specific for the two target cells (**Fig S1**)
Genes (11): C11orf68 CAMK1G CISH HSPB1 LMO2 OSBP RBM6 SERTAD2 SPINK2 SPRED2 TRAF3IP3

Column: emmm0003-0089-SD1.pdf-43-Name
Caption: or HSC while the majority of hotspots were specific for the two target cells (**Fig S1**)
Genes (7): CAMK1G CISH LMO2 MECOM SPINK2 SPRED2 TRAF3IP3

Column: emmm0003-0089-SD1.pdf-44-ACACA
Caption: or HSC while the majority of hotspots were specific for the two target cells (**Fig S1**)
Genes (116): ACVR2A ADA ADARB1 ADIPOQ ADORA2A AHR AIMP1 AIP AKAP1 AKAP13 ANXA4 AP2S1 ARHGAP26 ARHGDIB ARHGEF3 ARRB1 ARRB2 ATM ATP5PF ATXN1 B2M B4GALT5 BATF3 BCAR3 BCL2 BCL2L1 BCL9L BHLHE40 BIRC3 BLM CABLES1 CAPN2 CAPN5 CCAR1 CCL5 CCNC CCND2 CCNL1 CCR5 CD2 CD247 CD274 CD3E CD44 CD70 CDC37 CDH1 CDK12 CDK4 CDK6 CDK8 CDT1 CHRM3 CLEC16A CLIC5 COX17 CREB1 CREM CSF1 CSF2 CSPP1 CTLA4 CTSB CYTH1 CYTIP DAPK1 DDX21 DGCR8 DIAPH2 DPP4 DR1 DUSP1 DUSP4 DUSP7 EED EGLN2 EIF4G3 ELAC2 ELAVL1 EMILIN2 ERAL1 ERAP2 ERN1 ETS1 ETV6 EXOC2 FASLG FASN FDPS FLT3LG FOSB FOXO1 FTL FUBP1 FURIN FYB1 FYCO1 FYN GABPA GADD45G GATA3 GATA5 GIMAP5 GLRX GNA13 GNA15 GNE GNG2 GOLGA2 GRB2 GRK2 GZMB HCLS1 HIF1A HMGA1 RACK1

Column: emmm0003-0089-SD1.pdf-45-HSP90AB1
Caption: or HSC while the majority of hotspots were specific for the two target cells (**Fig S1**)
Genes (131): HUWE1 ICOS ID2 IER3 IFNAR2 IFNG IGF1R IKBKB IKZF1 IL1A IL21 IL2RA IL5 IL6R IL7R IRAG1 IRF2 IRF8 ITPR1 JUN JUND KIF2A KRT7 LAGE3 LASP1 LCK LCP1 LDHA LEF1 LGALS8 LIF LIMK1 LPP LTA MAFB MAML1 MAML2 MAP3K8 MAPT MAT2A MBNL1 MBNL2 MBP MC1R MEF2C MEF2D MIF MR1 MT1G MT2A MTA2 MUC4 MXD1 MYC MYLK N4BP1 NCK2 NCOA1 NCOA3 NCOR2 NDUFV2 NEDD4 NEK7 NF1 NFAT5 NFATC2 NFIL3 NFKB1 NQO1 OPCML PAK1 PARP10 PDCD4 PDE4A PDE4B PDE7B PECAM1 PICALM PIK3CD PIK3R1 PIM1 PLPBP POT1 PPP1R16B PRDM2 PRDM5 PREX1 PRKACB PRKCE PRKCQ PSAP PSEN2 PTGER2 PTK2 PTK2B PTMA PTPN1 PTPRA PTPRC PTPRJ PTPRM PTPRT RAD51B RALA RANBP9 RAP1A RARA RARG RASSF1 RB1 RBBP8 RBM15 RBM17 RBPJ RFX1 RGS3 RHOH RNF144B RPS11 RPS6 RPS6KA1 RRM2 RUNX1 RUNX3 S1PR1 SCARB1 SEC63 SELPLG SEMA3A SEPTIN9 TAB2

Column: emmm0003-0089-SD1.pdf-46-ETS1
Caption: or HSC while the majority of hotspots were specific for the two target cells (**Fig S1**)
Genes (127): ACKR5 ETS2 ETV3 EXOSC9 FHIT FLI1 FLNA FTH1 FUBP1 FURIN GABPB2 GCC2 GNA12 GPX1 H2BC21 HLA-DOA HLA-DRA HMGA1 HOXA9 HSPA1A HSPA8 HTATIP2 HUWE1 ID2 ID3 IFNG IKZF1 IL16 IL2RB IL7R IRF1 IRF8 ITGAE ITK JUN JUND KDM7A KIF17 KL LFNG LIMK2 LPP LSM14B LTBP1 LY96 MAP2K2 MAP3K7 MCL1 MDM4 MGMT MICA MMADHC MRTFA MT2A MTFP1 MYC N4BP1 NEK7 NFAT5 NFATC2 NFKB2 NR3C1 NR4A2 NRIP1 NUB1 OSM PAK1 PDCD4 PDE4B PDE7A PIK3R1 PLD1 PLOD3 PLPP1 PLXNC1 PODXL PPARD PPARG PPM1M PPP1R16B PPP2R5C PPP4R3A PPP5C PRDM16 PRDX3 PRKCA PRKCI PRKCQ PSMA6 PTCH1 PTK2B PTP4A3 PTPN6 PTPRA PTPRJ PURA RAB11FIP1 RAD51B RAP2B RARA RASSF5 RBM17 RBPJ RHOB RND1 RNF144B RPA1 RRM2B RUNX1 RUNX2 S100A11 S1PR1 SEMA4D SEPTIN9 SERTAD1 SERTAD2 SESTD1 SLC12A8 SMAD2 SMARCE1 SOCS1 SOCS2 SP100 SPN SSBP2 SSBP3 TAB2

Column: emmm0003-0089-SD1.pdf-49-DUSP1
Caption: or HSC while the majority of hotspots were specific for the two target cells (**Fig S1**)
Genes (127): DUSP22 DUSP4 DYRK1A E2F3 EDNRB EED ELMO1 EPB41L3 ERAP2 ERF ETS2 FDFT1 FGFR3 FKBP5 FLI1 FOS FOXL1 FRY FURIN FYB1 GLRX GLUL GNA15 GSN GSTO1 HAS2 HDAC1 HDAC11 HDAC4 HGF HSPA8 HTR2A HTT ICAM2 ID1 ID2 IER2 IFNE IFNGR1 IL1B ILF3 IRAG1 IRF5 KAT2A KIT LAMA3 LCK LEPR LETM2 LMO2 LRIG1 LTBR MAFB MAP2K3 MAPK6 MAT2A MAX MBNL1 MBP MCL1 MCM5 MECOM MEF2C MELK MGLL MLLT3 MME MMP14 MPG MSR1 MTHFD2 NCOA1 NDUFV2 NEK6 NF1 NFATC2 NFE2 NLK NME2 NOG OXT PADI4 PARP1 PCSK9 PDCD4 PDE4A PDE4B PFKP PIM1 PLA2G6 PLXNC1 PNRC1 PRDM16 PRKCQ PRKD2 PRKG1 PRKN PRKRA PROM1 PSMD14 PTGER2 PTGER4 PTK2 PTP4A2 PTP4A3 PTPN11 PTPRN2 RAP1A RBM17 RFX1 S100A6 S100B S1PR1 SCARB1 SEL1L SH3RF1 SLC16A4 SLC1A4 SLC2A3 SMAD6 SMARCA2 SOX4 SPIRE2 SSTR1 STAP2 SYNGR1 TAL1

Column: emmm0003-0089-SD1.pdf-51-BCL2
Caption: or HSC while the majority of hotspots were specific for the two target cells (**Fig S1**)
Genes (24): BCL2L1 CD247 CD3E CDK4 CDK6 CDK8 DPP4 ETV6 FYN IFNAR2 IFNG IKZF1 IL2RA LCK MYC NQO1 RARA RB1 RRM2 RUNX1 SLC19A1 SOCS1 STAT3 YES1

Column: emmm0003-0089-SD1.pdf-51-CDK6
Caption: or HSC while the majority of hotspots were specific for the two target cells (**Fig S1**)
Genes (8): CXCR4 IFNG IKZF1 IL2RB MYC RARA RUNX1 SOCS1

Column: emmm0003-0089-SD1.pdf-51-BCL6
Caption: or HSC while the majority of hotspots were specific for the two target cells (**Fig S1**)
Genes (17): BCL2L1 CDK6 CXCR4 DPP4 ETV6 FAS FLT3 IKZF1 ITGA4 LMO2 MYC PLCG2 PTEN RARA RRM2 RUNX1 SRC

Column: emmm0003-0089-SD1.pdf-51-CD22
Caption: or HSC while the majority of hotspots were specific for the two target cells (**Fig S1**)
Genes (10): CD74 HDAC1 IL1B KIT LCK LMO2 PTPN11 TAL1 TUBG2 YES1

Column: emmm0003-0089-SD1.pdf-51-AKT2
Caption: or HSC while the majority of hotspots were specific for the two target cells (**Fig S1**)
Genes (88): AKT3 ATM BCL2 BCL2L1 BCL2L11 BCL6 BCR BLNK CCL3 CCND1 CD14 CD19 CD247 CD38 CD40 CD80 CDK1 CDK19 CDK6 CDK7 CDK8 CSF2RB CXCR4 DNM1L DPP4 ETV6 F3 FAS FLT3 FNTB FOXO3 FYN GHR GSK3B HDAC1 HDAC3 HMGCR IFNAR2 IFNG IL15 IL1B IL2RA IL2RB IRF4 ITGA4 ITGB2 JAK2 KIT KRAS LCK LMO1 LMO2 MS4A1 MSH2 MSH6 MYC NOTCH1 OLIG2 PBX1 PDGFRA PDGFRB PLCG2 PML POLE PPAT PPP3CB PRKCB PTEN PTPN11 RARA RB1 REL RRM2 RUNX1 SLC19A1 SOCS1 SRC SYK TCF3 TOP1 TOP2B TP53 TUBA1A TUBA1C TUBA3C TUBA4A TUBB1 TUBB4B

Column: emmm0003-0089-SD1.pdf-52-TUBA1A
Caption: or HSC while the majority of hotspots were specific for the two target cells (**Fig S1**)
Genes (5): TUBA1C TUBA3C TUBA4A TUBB1 TUBB4B

Column: emmm0003-0089-SD1.pdf-53-Gene_Symbol
Caption: or HSC while the majority of hotspots were specific for the two target cells (**Fig S1**)
Genes (73): ANP32A ARHGDIA ARPC4 BHLHE40 CCL3 CCL5 CCND2 CCR7 CD2 CD247 CD27 CD28 CD3D CD7 CD8A CDV3 CLEC2D CRIP1 CXCL9 CYTIP DPP4 ETS1 FAS GATA3 GBP1 GNLY GZMA GZMB HNRNPH1 ICOS IFNG IKZF1 IL23A IL2RA IL2RB IL2RG IL32 ITK LCK LRRN3 LTA MAF MAL MT1E MT1F MT1X MT2A PBK PLAAT4 PRF1 PSAT1 PTPRC PVRIG RASGRP1 RPL18A RRAS2 SET SH2D1A SH2D2A SLAMF1 SOCS1 SP110 SPOCK2 STAT1 STIP1 TAGLN2 TGFB1 TRA TRAT1 UBASH3A YWHAZ ZAP70 ZBED2

Column: emmm0003-0089-SD1.pdf-54-CD3G
Caption: or HSC while the majority of hotspots were specific for the two target cells (**Fig S1**)
Genes (16): ARL4C CALM1 CBFB DUSP4 ENO1 FAS FLT3LG IFITM1 ISG20 MAF PFN1 TMED2 TNFRSF25 TRA2B YWHAE ZBTB32

Column: emmm0003-0089-SD1.pdf-55-Gene_Symbol
Caption: or HSC while the majority of hotspots were specific for the two target cells (**Fig S1**)
Genes (62): AKR1C3 ALDH2 ASAH1 CD302 CD36 CDC42BPA CLC CLEC10A CLEC4A CPA3 CPVL CSTA CTSG CYTL1 DEPTOR DNTT ELANE F13A1 FADS1 FCER1A FGL2 FRY GATA2 GRB10 HACD1 HBB HBD HCK HLA-DQA1 HLA-DQB1 HOXA9 IGFBP7 IGLL1 KIT LMO2 MNDA MPO MRC1 MS4A3 NCF2 NFE2 NREP PDGFC POMK PRG2 PRTN3 PTGS1 RAB31 RNASE2 S100A8 SLC60A2 SNCA SOX4 SYK TAL1 TCF4 TENT5A TFEC TMT1A TNS3 TSC22D1 XK

Column: emmm0003-0089-SD1.pdf-56-DRAM
Caption: or HSC while the majority of hotspots were specific for the two target cells (**Fig S1**)
Genes (47): ALDH1A1 ASGR2 ATP1B1 AZU1 CAT CD36 CSF2RB CST3 CTBP2 CYP1B1 DAPK1 DLC1 ERG FADS1 FCN1 GUCY1B1 HBB HLA-DQB1 HOXA9 IGF2BP2 ITGA2B KCNH2 LAPTM4B MAP7 MEST MFSD1 PMP22 PPBP PROM1 PYGL RAB31 RAB32 RNASE2 RNASE3 RNASE6 SCHIP1 SPARC SPINK2 SYNGR1 TCF4 TCF7L2 TGFBI TNFSF13 TSPAN13 TYROBP VCAN XK
